Paper: PMC6090475
Source: Rummagene, which extracts columns of genes from supplementary tables. Genes are given as human symbols even where the study used another organism, and not in the table's order.

Column: etm-16-02-1290.nxml--Gene
Caption: identified in the sample. The main exome findings for the patient are presented in **Table II**  Major exome analysis results for the patientPLA2G6TTC8IFT140PSAT1HTT
Genes (5): HTT, PSAT1, TTC8, PLA2G6, IFT140
